Gene lists read by software from the paper's tables and supplementary files (Rummagene). Names were converted to human gene symbols, whatever the organism studied; row order is not kept.

Genes (14): ATP5PF BSG CISD1 COPS9 GSTA1 MKX MORN5 NAGS PDCD5 PSMA6 RAB11A SPA17 TDRD1 TMED10
Column: ijms-26-01420.nxml-Table_1-Gene_Name

Paper: PMC11855755
